Paper: PMC5777897
Source: Rummagene, which extracts columns of genes from supplementary tables. Genes are given as human symbols even where the study used another organism, and not in the table's order.

Column: v1.xml-Table_1-Symbol
Genes (45): ABL1 AIFM1 AKT1 BAD BAG1 BAG3 BAX BCL10 BCL2 BCL2A1 BCL2L1 BCL2L11 BCL2L2 BFAR BID BIRC2 BIRC3 BIRC5 BIRC6 BNIP3L BRAF CASP1 CASP2 CASP8 CASP9 CD70 CFLAR DAPK1 DFFA DIABLO FAS HRK IGF1R LTBR NFKB1 NOD1 TNFRSF1A TNFRSF21 TNFRSF25 TNFRSF9 TP53BP2 TRADD TRAF2 TRAF3 XIAP
